Paper: PMC11183149
Source: Rummagene, which extracts columns of genes from supplementary tables. Genes are given as human symbols even where the study used another organism, and not in the table's order.

Column: 41419_2024_Article_6800.nxml-Table_1-Gene
Genes (7): ALKBH5 FOXA1 FTO GAPDH METTL14 METTL3 WTAP
